Paper: PMC13678664
Source: Rummagene, which extracts columns of genes from supplementary tables. Genes are given as human symbols even where the study used another organism, and not in the table's order.

Column: JCMM-30-e71414-s001.docx-0-Gene
Genes (6): SP7, BGLAP, PTGS2, SLC7A11, GPX4, RUNX2
